Paper: PMC12299312
Gene lists read by software from the paper's tables and supplementary files (Rummagene). Names were converted to human gene symbols, whatever the organism studied; row order is not kept.

Column: pharmaceuticals-18-01053.nxml-Table_3-Gene
Genes (17): ADGRB2 CIART DLL4 DPY19L1 EIF2AK2 KIFC3 LCN2 LST1 MUC22 NGFR RDX SCD5 SLF1 SSX2IP STARD4 TKTL1 TOP2A
